Source: Rummagene, which extracts columns of genes from supplementary tables. Genes are given as human symbols even where the study used another organism, and not in the table's order.

Genes (16): SPEN, FREM2, PBRM1, BAP1, KDM5C, DNAH2, MLH3, ALDOB, KMT2C, ZFHX4, ATG7, SMARCA4, SETD2, USH2A, COL6A3, ABCA13
Column: mmc1.pdf-10-Unnamed_0

Genes (27): ATM, MACF1, STAG2, SETD2, AHNAK, ERBB4, MTOR, ADAMTS12, SYNE2, TNIK, ASXL2, AHNAK2, BAP1, KRT85, SPEN, PBRM1, FLG, NDST4, VHL, ABCB1, MUC16, DNAH9, LRP2, DST, ANK3, ANKRD17, CHD4
Column: mmc1.pdf-10-Unnamed_5

Genes (7): HMCN1, NALCN, PRKDC, KDM5C, MUC16, ANKS1B, PBRM1
Column: mmc1.pdf-10-Unnamed_6

Genes (16): MTOR, FBN2, TP53, MUC4, BPTF, LYST, BAP1, EYS, SETD2, TTN, VHL, RYR1, ROS1, PTEN, MYC, UNC80
Column: mmc1.pdf-10-RTK_RAS_1

Genes (24): SYNE2, TNIK, HUWE1, NUP205, TERT, VHL, CHD4, NDST4, LRP1B, ABCC6, BAP1, AHNAK, PKHD1, DST, PBRM1, KDM5C, SETD2, TTN, FLG, KRT85, RTTN, MORC4, MTOR, STAG2
Column: mmc1.pdf-11-TSHZ3

Genes (24): ANKRD17, TTN, ATM, MTOR, DNAH9, ABCB1, HMCN1, ERBB4, VHL, MUC16, PBRM1, BAP1, ANK3, SETD2, DYNC1H1, ADAMTS12, AHNAK2, ASXL2, COL6A6, FLG, LRP2, MACF1, ARID1A, ATRX
Column: mmc1.pdf-11-SPEN

Genes (20): ANK3, MUC16, PTEN, PBRM1, VHL, DNAH9, DNAH2, BAP1, KMT2C, SPEN, SETD2, ARID1A, LRP2, FBN2, KDM5C, CSMD3, HMCN1, ATM, MTOR, TTN
Column: mmc1.pdf-12-Unnamed_0

Genes (10): GYS1, NDUFS1, NDUFA11, RPN1, OXSM, SLC3A2, SLC7A11, NUBPL, LRPPRC, NCKAP1
Column: mmc2.xlsx-TableS1-Supplementary_Table_1_Summary_of_ten_disulfidptosis_hits_from_Liu_s_study

Genes (393): ALX3, RNF17, PASD1, ORM2, PAX9, TRPV5, AKR1B15, XAGE2, MAGEA10, LCN1, ABCB5, NKAIN2, CCKAR, KIF2B, PRG4, NKX2-4, LRRC39, TCHH, PDX1, PAEP, NPIPA7, ECEL1, TCEAL6, AMER2, SLC7A10, CEL, PI3, PRR23B, ADARB2, S100A7, TNNT3, SALL3, FAM180A, DAPL1, PRB4, ALKAL1, SPACA1, LCE1A, LRRC15, TM4SF20, MTNR1B, AQP10, RIMBP2, BRINP2, DEFB132, SLC6A19, NTF4, PRAMEF20, TMEM114, EHF, LCE1E, KERA, ORM1, PLA2G2F, ERFE, DEFB123, LHFPL4, CRABP1, SPRR2E, VTN, PADI1, COL11A1, LIN28B, DAB1, SPANXN3, CYP2W1, LRRN1, H2BW2, APOA4, GABRA6, REG3G, NR0B1, SFTPB, MC4R, PAGE2, DRGX, ARGFX, BMP7, OXGR1, TFAP2B, SCX, EGFL6, PTGDS, RBPJL, EPYC, TRIM63, FEZF1, KCNA1, ANKRD30B, RIMS4, ZNRF4, MEIOSIN, GPRC6A, CLVS1, RLBP1, KRTAP4-1, DMRTC2, CMC4, CDH7, OR5V1, SLC25A21, WFDC5, VGLL2, SLC36A2, TM4SF4, KRTAP12-2, CLCA1, PRR30, IL31, FAM133A, STAC2, SSX1, VSTM2A, CATSPER4, OBP2A, IL1R2, FXYD4, ANXA8L1, ITLN2, IFNE, TLX2, CTSK, HBE1, LEUTX, IGF2, MCCD1, HBQ1, OR2Z1, SNTG1, GJA10, UBE2U, PROZ, ADAM30, ANTXRL, CRYBA2, CST9L, NPSR1, KLK11, HTR3E, GRIA2, SLC24A2, SLC16A6, PSG5, CHRNA4, VTCN1, PRAMEF17, MAGEC1, SERPIND1, KCNJ1, SERPINB2, NTSR2, SOHLH1, FDCSP, CCT8L2, HHATL, ARHGAP36, STAP1, KRTAP6-3, SMPX, INA, OR10G3, CHRM4, CYP2A13, TCEAL5, LRRC52, HS3ST4, HHIP, DIO1, H4C6, IRX1, KRTAP26-1, ONECUT2, LYPD6B, AMTN, SMIM22, HTR3C, MAGEB2, OR12D3, GJB6, DNTT, PAGE2B, OR4D10, LGI3, LMX1B, SNCB, ITLN1, CATSPERG, TRIM72, SPRR2A, AMER3, HMGA2, KRT13, C14orf39, SLC22A9, CNKSR2, NLRP8, OR52A1, USP17L7, CNMD, LCE1C, CACNG6, TGM6, PNLIP, SLCO1B3, OR4C6, CHRNB4, ZNF735, WFDC12, ERVFRD-1, GH2, MUC15, SPOCK3, CNTN5, NOX5, CABS1, EYA1, ISL1, GOT1L1, KLK1, SFRP5, SFTA2, LUZP2, G6PC1, LYPD4, REG1B, COL2A1, CTAG2, RTL1, LCN15, SPRR2F, CHRNA9, MAGEB18, FBXO40, CELA3B, ARHGDIG, ADIPOQ, UGT2B28, LIN28A, MAGEA6, GPR32, KRT6C, KIF1A, NKX2-5, AK5, TRIML2, RPRM, KRTAP12-3, ST6GALNAC5, KCNU1, KLK9, CSN3, PAGE5, LHX3, HEPACAM2, IRX4, WIF1, PNLIPRP3, OR14J1, UGT1A7, BMP3, CILP, CAPZA3, WNT2, EPHA5, SIX3, ASTN1, GATD3, ELOA2, HS3ST3A1, CNTN6, SBSN, ATP2B3, OR2F2, TYRP1, DSC3, DQX1, BPIFA1, KRT75, PAPPA2, MUCL1, EREG, NDRG4, GAGE2A, TNNI3, ERVV-2, CALCA, RDH8, APOC3, SLC12A3, CGA, GABRA2, HYAL4, UGT3A2, MAGEA3, PRSS38, HTR1E, RORB, TMPRSS11E, PMEL, C1orf94, PRSS56, CSTL1, TDRD1, OMG, KRTAP10-12, LCN2, IL31RA, POU2AF2, SACK1A, ZP4, SCN2B, FUT9, CPA4, MAGEA12, BAAT, KCNE5, PRR9, NPBWR1, MAGEB1, DBX2, KRT23, ROS1, SLC4A10, PAK5, OR5C1, MUC17, LCNL1, INHA, GSTA3, OR4D9, ASCL4, PTGER1, LAMP5, SIX2, ABCC12, NICOL1, PRAMEF18, ZAN, FRRS1L, C1QL2, CRYAA, SIGLECL1, CSRP3, VSTM2B, IL36RN, OR8K1, POU4F1, CT45A1, ADAM7, ZPLD1, DRD2, LRRTM1, CLDN6, SPINK6, TMEM151A, SLC34A1, GCG, NLRP13, HTR1D, APELA, MOG, OLFM4, GALP, MS4A10, CHRM1, KCNIP1, WFIKKN2, CGB8, GJA8, CRH, MMP13, PSAPL1, CCK, TMEM158, PAGE3, SLC5A2, HTR5A, MAGEA11, BARX1, CDH18, SLC1A6, PAGE4, UTS2R, ALDOB, PDIA2, SLC22A8, NKX6-1, SPMIP9, PLK5, PCDH8, SLC6A5, CPLX2, KRT20
Column: mmc2.xlsx-TableS3-Supplementary_Table_3_Leading_biomarkers_of_each_subtype

Paper: PMC11401502
